Gene lists read by software from the paper's tables and supplementary files (Rummagene). Names were converted to human gene symbols, whatever the organism studied; row order is not kept.

Genes (7): SOX2, THY1, PPP1R14B, CD24, MYC, POU5F1, PROM1
Column: 40001_2025_Article_2997.nxml-Table_1-Gene

Paper: PMC12326615
